Paper: PMC7309353
Gene lists read by software from the paper's tables and supplementary files (Rummagene). Names were converted to human gene symbols, whatever the organism studied; row order is not kept.

Column: Supplementry_table_and_methods.docx-0-Gene_Symbol
Caption: Supplementry_table_and_methods – Supplemental material for Arrayed CRISPR Screening Identifies Novel Targets That Enhance the Productive Delivery of mRNA by MC3-Based Lipid Nanoparticles  Click here for additional data file
Genes (33): ATP6AP1, ATP6V0D1, ATP6V1A, ATP6V1B2, ATP6V1C1, ATP6V1D, ATP6V1E1, ATP6V1F, ATP6V1G1, ATP6V1H, B3GNT5, MED1, MED14, MED17, MED21, MED27, MED7, NRBP1, POLR2C, RACK1, RHOA, SLC2A1, SP3, SUPT5H, TAF1, TAF1L, TAF4, TAF5, TAF6, TAF7, TAX1BP3, UGCG, ZFP36L1
